Paper: PMC3698021 (part 3 of 3)
Source: Rummagene, which extracts columns of genes from supplementary tables. Genes are given as human symbols even where the study used another organism, and not in the table's order.

Column: 1476-4598-12-63-S5.xls-Clone_up_tumor_down-GeneName
Genes (224): ABHD1, ADCY3, ADGRG1, AIF1L, ALDH1L1, ALG3, AMD1, AQP1, ARHGEF4, ARHGEF7, ARMC8, ARMCX6, ASB6, ASH2L, ASIC1, ATP6V1E1, ATP6V1E2, BCL11A, BCL7A, BEX5, BICRAL, BYSL, CAMKV, CBR3, CCNB1IP1, CCT7, CD207, CD59, CDC16, CEACAM19, CHRNB3, CHST3, CIAPIN1, CLYBL, COL9A3, COMMD5, COX4I1, COX7A2L, CRLF1, CUL4A, DCUN1D2, DDX18, DENND2A, DHX57, DLG3, DLL3, DLX4, DNAJC14, DNER, DPF2, DPH7, DTNB, DUSP22, DVL3, EFNB1, EGFR, EIF3D, EIF3K, ELAVL1, ELF5, ELOB, ERAS, ERGIC2, ERICH5, F8A1, FAM50B, FARSB, FBL, FBXO21, FGFBP3, FOLR1, FOXG1, FTCD, FUT3, GID8, GK, GNG7, GOLGA7, HDAC5, HDDC2, IDH3B, IL11RA, ING4, ING5, ITGA9, ITGB1BP2, ITM2C, JOSD1, JRK, KCNJ14, KCNN4, KCTD14, KLF5, KLHL18, KLK10, KLK8, KRT9, LAMP1, LGALSL, LHPP, LIG4, LIN7B, LRIG2, LRRC8D, MAML1, MBP, MIEF1, MOCOS, MORN5, MTURN, NAAA, NDUFAF4, NEO1, NFYC, NIPAL3, NLRX1, NPEPL1, NRG2, NRTN, NTSR1, NUDT16, OBSCN, OLA1, OR2W3, PALM2AKAP2, PCID2, PFDN2, PIGY, POLR1C, POPDC2, POPDC3, PPARA, PPIE, PRDM13, PRKCZ, PRMT6, PRSS33, PTDSS1, PTPMT1, PTTG1IP, PUM2, PUS1, PUS7, PYM1, PYROXD2, RAB39B, RIMS3, RMND5A, RNF170, RNF175, RNF7, RPL14, RPL17, RPL21, RPL6, RPL7A, RPRML, RPS10, RPS15A, RRS1, SCFD2, SF3B6, SFT2D3, SHC3, SIN3A, SLC22A1, SLC2A8, SLC35F2, SLC35F3, SLC41A3, SNX16, SNX3, SOX8, SPSB2, SRF, SRPRB, SRSF8, ST7L, STEAP3, STK24, STOML1, STOX2, STRBP, SURF2, TBC1D14, TBC1D4, TEX261, TFAP2C, TIMMDC1, TMEM109, TMEM167B, TMX2, TMX4, TNFRSF21, TOP1MT, TPD52L3, TRIM2, TRPC6, TSLIG1, TSN, TTLL12, TUBAL3, TUBGCP3, UPF3A, USP30, UTP25, UTP4, VKORC1, WRNIP1, XPA, YIPF4, ZBTB5, ZDHHC13, ZFAND1, ZFAND5, ZFP41, ZFTRAF1, ZKSCAN2, ZNF212, ZNF26, ZNF462, ZNF7, ZNF77, ZSCAN25

Column: 1476-4598-12-63-S9.xls-Sheet1-Unnamed_1
Caption: all the PCR reactions using Dynamo SYBR green mix (Finnzymes, Finland) in ABI Prism 7**9**  Additional file 9List of primer sequences used for qPCR  Click here for file
Genes (25): CCND1, CDC42, CDKN3, CENPF, CPE, EGFR, FOXM1, FTL, GATA3, HES6, IGFBP2, MAL2, MCAM, MCM2, NOTCH2, NR4A2, PLAT, RAB26, RPS19, SFRP2, SP5, SYT13, TBP, TOP2A, VMP1
